Paper: PMC9564575
Source: Rummagene, which extracts columns of genes from supplementary tables. Genes are given as human symbols even where the study used another organism, and not in the table's order.

Column: AOGS-101-168-s004.docx-2-
Caption: Emtree headings and free text terms related to HIV, pregnancy and ART (see Appendix **S5**)  Supplementary Material  Click here for additional data file
Genes (19): RPS19 RPS16 RPS5 RPS29 RPS23 RPS21 RPS28 RPS20 RPS13 RPS17 RPS15 RPS24 RPS25 HTR1E RPS26 RPS18 RPS27 FAU PSMD1
